Paper: PMC5301414
Gene lists read by software from the paper's tables and supplementary files (Rummagene). Names were converted to human gene symbols, whatever the organism studied; row order is not kept.

Column: mmc4.xlsx-Sheet1-Unnamed_2
Caption: Supplementary Table 4
Genes (25): EIF5, SUMF2, DCTN1, UTS2R, USP15, OTUD7B, WDR87, ARID4B, KCTD14, ARID2, NWD2, CUX1, IRAK4, KMT2A, PTPN13, RGP1, STK11IP, S100A4, KANSL1, DNAH7, FFAR2, XRN1, ADAMTS16, CEP164, ANKRD37

Column: mmc5.xlsx-Sheet1-Unnamed_7
Caption: Supplementary Table 5
Genes (74): SLC25A6, DGKI, PCDH17, NRXN2, RGP1, ARID2, TULP1, EIF5, CUX1, HYAL4, PRDM5, ARPP21, PTPN13, SKP1, ZNF784, SHISA3, PKD1, HEATR5B, SUMF2, USP15, DOCK1, C9orf153, ARID4B, TDRD10, SLC38A12, KCNJ16, TEAD2, SORCS2, IFFO2, GAMT, WDR87, LRP1B, IRAK4, STK11IP, LIMA1, EIF2B5, ADAMTS16, KCNB1, SPIDR, FAM111B, GAB2, CEP164, BRAT1, NUP107, NLGN4X, NWD2, SP4, OTUD7B, DNAH7, KRI1, UTS2R, COLEC11, ANKRD37, CRPPA, RB1CC1, TP53, GPRIN2, XRN1, PHF11, PRRC2A, MSRB3, RAB18, TRIM42, S100A4, EPHA10, AASDHPPT, DCTN1, HMCN1, PRPSAP1, KCTD14, PRPF8, KANSL1, KMT2A, FFAR2
